Paper: PMC7438927
Source: Rummagene, which extracts columns of genes from supplementary tables. Genes are given as human symbols even where the study used another organism, and not in the table's order.

Column: Table_2.XLSX-upregulated_in_AA-Upregulated_in_AA_Log2FC_3_Adjusted_P_value_0_01
Caption: and 105 DEGs showed up-regulated expression in AA and LV, respectively, (Figure 7A and **Supplementary Table S2**)  Click here for additional data file
Genes (164): SLC39A8 SLPI CRYGD KCNN1 PRSS16 NR1H4 KCNT2 TMEM229A NTS KCNK3 PRKG2 SOSTDC1 CHRDL1 UPK3B NKAIN3 MATN4 MEIOSIN CRISPLD1 SLC5A12 SPINK2 OR10P1 COMP PDE8B PRR32 KCNJ3 NSUN7 OTOGL WHRN SHD PCYT1B PCDH10 IL5RA CALB2 SH3GL3 GSG1L RAB33A REC114 LRP2 FAM181B DHRS9 NRG1 SOST PCSK1N MSLN POTEJ NR2F1 LMAN1L MUC16 OTC PLA2G12B DNER NTM ATP1B4 IGSF9 DGKI FGFR2 MYL4 SLITRK3 GOLGA7B ID4 CHGB MYL7 KRT74 PRUNE2 CACNA1G BMP10 PPP2R2B KRT19 ROR2 C17orf107 BRINP3 GABRB3 TCEAL2 HCN1 ADAMTSL2 SLN BPIFB4 CACNA2D2 ASPG LBP FAM216B ELAVL4 ID1 SYNPR CNTFR NIPAL4 HP NPPA ANO3 TSPAN8 TIMD4 CACNA1D UPK1B BICDL1 TRHDE FRMPD2 GHRH ALOX15 GJD2 ZNF804B SAMD11 PTPRQ CPA4 CFAP276 CP PTGS2 FAM163B MCOLN3 CLDN18 SNX22 SACK1G OIT3 HAMP MCHR1 ZNF385B CHODL SBK2 HTR2A PKHD1L1 CA12 ITLN2 SMOC1 NMNAT2 WDR49 MYBPHL RBM11 MYOZ1 LGR6 AFF2 ITLN1 ELMOD1 GABRA5 EVX1 TMEM132E VWDE SLC7A11 SYT4 SPRR2F RHBDL3 CHRNE RIPK4 NHERF4 IGFBPL1 CPZ SYT16 COL9A1 CLUL1 CCL19 KCNA5 SLC7A4 PRMT8 BEX2 CFH POTEI SFRP5 GRIN2C PRSS35 AQP2 KIF1A PRG4 ENTREP2 USH1G KCNK17 REN

Column: Table_2.XLSX-upregulated_in_AA-Unnamed_2
Caption: and 105 DEGs showed up-regulated expression in AA and LV, respectively, (Figure 7A and **Supplementary Table S2**)  Click here for additional data file
Genes (165): SYT4 SHD CHGB KCNA5 BICDL1 KCNN1 NSUN7 GABRA5 USH1G SLC5A12 IL5RA CHRDL1 CACNA1G SBK2 PLA2G12B ENTREP2 SLC7A11 UPK3B ZNF385B ALOX15 NTM PCSK1N ITLN2 NR1H4 NMNAT2 LGR6 GRIN2C ANXA8 FRMPD2 SNX22 CFAP276 DGKI SPRR2F CRYGD MATN4 AQP2 PTGS2 FAM181B C17orf107 ELMOD1 TMEM132E POTEJ GSG1L PRSS16 ROR2 OTC SPINK2 KIF1A MYL7 CCL19 ADAMTSL2 BEX2 SLPI SACK1G SYT16 CALB2 CLUL1 GABRB3 MYOZ1 CACNA1D TMEM229A MUC16 PPP2R2B WDR49 KCNT2 CHRNE ASPG SLC7A4 ITLN1 RBM11 REN MSLN LBP BMP10 HAMP ZNF804B IGSF9 CLDN18 KRT19 CA12 KRT74 PRKG2 WHRN AFF2 NRG1 KCNJ3 GJD2 TCEAL2 LMAN1L NPPA FAM163B FAM216B SMOC1 NKAIN3 PRUNE2 FGFR2 REC114 POTEI SLC39A8 UPK1B RAB33A TIMD4 SOST DNER ANO3 SAMD11 NHERF4 GDF2 OIT3 ATP1B4 PRR32 HP ANXA8L1 PTPRQ CRISPLD1 OTOGL PDE8B BPIFB4 MCHR1 HCN1 VWDE MYL4 RHBDL3 SYNPR CP SLITRK3 NTS COL9A1 CHODL GOLGA7B HTR2A PCYT1B EVX1 SOSTDC1 PRMT8 PRSS35 LRP2 KCNK3 MCOLN3 CPA4 GHRH CNTFR PRG4 RIPK4 COMP OR10P1 SLN DHRS9 SFRP5 TRHDE KCNK17 TSPAN8 CPZ NIPAL4 NR2F1 MYBPHL ID4 PKHD1L1 ELAVL4 BRINP3 CACNA2D2 PCDH10 SH3GL3 CFH IGFBPL1

Column: Table_2.XLSX-upregulated_in_AA-Unnamed_6
Caption: and 105 DEGs showed up-regulated expression in AA and LV, respectively, (Figure 7A and **Supplementary Table S2**)  Click here for additional data file
Genes (9): NPPA MYL7 MYL4 PRR32 MYBPHL CHRNE SBK2 OR10P1 BMP10

Column: Table_1.XLSX-Atrial_Appendage-Unnamed_1
Caption: the sample size (i.e., donor numbers) for each tissue ranged from 35 to 560 (**Supplementary Table S1**)  Click here for additional data file
Genes (46): CHRNE HSPB3 SMPX NPPB XIRP1 ADPRHL1 LRRC10 SBK2 MYL7 MYBPC3 SCN5A TNNI3 NPPA MYBPHL CORIN NTMT2 HRC MYH7B OR10P1 NMRK2 ANKRD1 MYL4 MYLK3 ACTC1 FGF23 KLHL31 DHRS7C ALPK2 TBX20 FABP3 PRR32 MYZAP CCDC141 PXDNL BMP10 SMCO1 TNNT2 NKX2-5 MYH6 TECRL ID1 MYOZ2 CSRP3 FBXO40 SBK3 RD3L

Column: Table_1.XLSX-Atrial_Appendage-Unnamed_3
Caption: the sample size (i.e., donor numbers) for each tissue ranged from 35 to 560 (**Supplementary Table S1**)  Click here for additional data file
Genes (45): ADPRHL1 CORIN MYL4 SMCO1 NTMT2 BMP10 SBK2 NPPB ACTC1 LRRC10 HRC FGF23 MYBPC3 MYLK3 MYBPHL CCDC141 NMRK2 CHRNE MYOZ2 OR10P1 TNNT2 DHRS7C PRR32 MYZAP FBXO40 KLHL31 FABP3 MYH6 SBK3 TECRL ANKRD1 PXDNL RD3L MYH7B TBX20 SCN5A CSRP3 NKX2-5 NPPA TNNI3 MYL7 HSPB3 SMPX XIRP1 ALPK2

Column: Table_1.XLSX-Atrial_Appendage-Unnamed_5
Caption: the sample size (i.e., donor numbers) for each tissue ranged from 35 to 560 (**Supplementary Table S1**)  Click here for additional data file
Genes (12): CHRNE SBK3 SMCO1 HSPB3 NTMT2 KLHL31 DHRS7C SBK2 ALPK2 OR10P1 CCDC141 PRR32

Column: Table_1.XLSX-Left_Ventricle-Unnamed_1
Caption: the sample size (i.e., donor numbers) for each tissue ranged from 35 to 560 (**Supplementary Table S1**)  Click here for additional data file
Genes (44): TBX20 TECRL TNNI3 NPPA GJA3 SCN5A TNNT2 MYL7 LDB3 CKMT2 ACTC1 RYR2 CCDC141 MYH6 NPPB HRC FBXO40 ADPRHL1 XIRP1 NMRK2 MYH7 PXDNL CSRP3 SMCO1 POPDC2 LRRC10 MYL2 FABP3 HSPB3 ID1 KLHL31 RD3L NKX2-5 MYLK3 MYOM2 SGCG ANKRD1 NTMT2 MYBPC3 MYL3 SLC25A4 SMPX MYH7B MYOZ2

Column: Table_1.XLSX-Left_Ventricle-Unnamed_3
Caption: the sample size (i.e., donor numbers) for each tissue ranged from 35 to 560 (**Supplementary Table S1**)  Click here for additional data file
Genes (43): NMRK2 TNNI3 MYL7 POPDC2 MYH7 HSPB3 KLHL31 MYOZ2 LRRC10 ACTC1 MYH6 MYLK3 MYL3 CSRP3 CKMT2 GJA3 NPPA CCDC141 SMCO1 ADPRHL1 RD3L LDB3 FABP3 NPPB XIRP1 MYBPC3 MYH7B SCN5A SMPX SLC25A4 TECRL TNNT2 TBX20 HRC PXDNL ANKRD1 MYL2 RYR2 SGCG FBXO40 NTMT2 MYOM2 NKX2-5

Column: Table_1.XLSX-Unknown-Unnamed_2
Caption: the sample size (i.e., donor numbers) for each tissue ranged from 35 to 560 (**Supplementary Table S1**)  Click here for additional data file
Genes (6): SBK2 SBK3 CHRNE SMCO1 FBXO40 RD3L

Column: Table_1.XLSX-Summary-Unnamed_1
Caption: the sample size (i.e., donor numbers) for each tissue ranged from 35 to 560 (**Supplementary Table S1**)  Click here for additional data file
Genes (56): LRRC10 CORIN PXDNL SGCG OR10P1 XIRP1 RYR2 RD3L MYL4 BMP10 ADPRHL1 SBK2 NPPA MYL7 NTMT2 CSRP3 LDB3 MYH7 ANKRD1 SLC25A4 TECRL ALPK2 MYL2 MYZAP NMRK2 HSPB3 NPPB KLHL31 GJA3 SMCO1 CKMT2 PRR32 MYOM2 SBK3 MYH6 DHRS7C CHRNE TNNI3 NKX2-5 TBX20 FBXO40 SCN5A MYBPHL HRC FGF23 CCDC141 MYLK3 ACTC1 MYBPC3 MYOZ2 POPDC2 MYL3 SMPX TNNT2 FABP3 MYH7B
